Paper: PMC8891126
Gene lists read by software from the paper's tables and supplementary files (Rummagene). Names were converted to human gene symbols, whatever the organism studied; row order is not kept.

Column: fmolb-09-761562.nxml--Gene
Caption: treatment. The ELISA results for above proteins were consistent to those in DIA analysis (**Table 2**)  Comparison of differential protein by enzyme-linked immunosorbent assay and DIA analysisRBP1MAT2ATOR1AIP1PDIA4EVPL
Genes (5): MAT2A RBP1 PDIA4 EVPL TOR1AIP1

Column: Table4.XLSX-DEPs-Unnamed_1
Caption: Click here for additional data file
Genes (327): ADAMDEC1 CPAMD8 DNAJB1 FAM3B ASGR1 SLC13A2 NIBAN2 C1RL ASL TXNDC17 MYL6 VCAN NEGR1 DMKN HLA-DRA SERPINB13 RNASE7 VGF CHMP6 GLRX SERPINB5 C5orf15 ARRDC1 KLK13 APOM COL4A2 CPB1 PLOD3 FGG CST4 KRT4 TOR1AIP1 PALS1 ACP2 ARPC5 PDGFRB DSP GNAI1 PSMA1 A2ML1 FAH MPZL1 UBE2N NAGA ANTXR1 PI15 TRHDE IFNAR1 PFN2 MT-CO2 PSMF1 RAB13 MANEAL EPHA1 IST1 CARHSP1 CCT8 CFD NPTXR H1-5 ENG PACSIN3 OGN KRT31 THBD GSTT1 MYRF ANGPTL3 GNAI2 GPRC5B GK CHMP5 TMEM106B CEACAM8 GSN H1-3 PTMA NRXN1 WASF2 RNF167 SERPINB12 MUCL1 HSPD1 VDAC2 HABP2 DPP4 CTSS PPL HAAO BGN SCPEP1 SEMA6D HYI CYFIP1 JSRP1 COL15A1 SRPX2 DCXR CA4 CHMP2B FTL PRTN3 PTPRF GMFB ANGPTL2 SNCG MCAM FAM174A CLEC5A ATP6V1F CAPZB SLC31A1 ECH1 PDCD1 GP6 CTBS CD300LG HRG CD40 MYO6 PDIA4 PENK H2AC4 EEF1A1 RPSA CSTB LYPD3 MELTF ANXA10 KRT78 UCHL3 ARHGDIA PRG2 COL3A1 CLEC9A ADGRG1 PTER MYDGF VDAC1 VWA1 FSTL3 LIFR TTN OSMR MYOC PRDX5 NGFR MAG EMILIN1 EVPL EPHA2 SH3BGRL CHMP4C FOLR1 TPD52 C8G HLA-B DSG3 KHSRP UPK1A SEZ6L SELENOP ADAM10 LHPP ADGRG6 DNASE2 CYB5A IL2RA IFT25 CDSN F2 RALA STX3 FABP1 MVB12B CHMP4A DCN GNAQ ADIPOQ CHMP1A HNRNPM HS6ST2 CP LRRN4 IMPA1 PTGR1 GAA LAMTOR3 DHX9 ATP6V1D GOT1 CFL1 SIRPB1 F9 PTPRD MMP7 PFKL PTPN13 F10 NAPA SERPINF2 CDH6 ERP44 NHERF2 BCAN RAB25 XYLT1 QDPR DSC1 ENPP3 VSIG2 MASP1 ATP1A1 KLRK1 ATP6AP1 GDI1 PCDHB16 SHISA5 MADCAM1 PROM1 IL18 ENPP6 C1orf116 DECR1 ATP1B1 FBP1 PSMB2 DCD EML2 SLURP1 ARHGAP18 DLST C3 NSFL1C RNASE1 SLITRK1 RAC1 CD59 SIGLEC1 PRSS8 GNS IL1RAP EPS8L2 PPIB ADH6 CTSZ CD33 AHNAK LY6D FUCA2 APOD FDPS SLCO4C1 CCT2 GGT6 BMPR2 LDLR TNFRSF8 S100P PGLS CTSB PODXL2 PNPO WDR1 CD14 COL6A1 QSOX1 RHOF VSTM1 AK2 TNFRSF1A GPD1 COLEC10 KRT17 TMPRSS2 HNMT KIF12 MMRN1 COMT IL7R PDCD6IP DBI PLEKHB1 AQP2 EFEMP1 FSTL1 CNP PSPH COLEC12 S100A10 NUTF2 PLCD1 PTGR2 ATOX1 ITIH1 LCAT NHERF1 ACE SNX18 SIRPA CHP1 RAB7A SPARCL1 PCDHA3 EHD4 CHGB H3C1 CHMP1B LGALS3 PSMA6 TGM3 COL2A1 SERPINB3 PCSK1N ACP1 FLRT1 IGDCC4 MAT2A EIF6 ABI3BP PCDH8 PAXX EPCAM ADM LYPLA1 NOTCH2 DSTN

Column: Table3.xlsx-DEPs-Unnamed_1
Caption: Click here for additional data file
Genes (239): VPS4A JSRP1 IL2RA NSFL1C AGA PLCD1 BCAN CTSC PTPRJ GNAS RRAS NUDT5 SRPX2 TKFC MPZL1 RBP1 PLXNB2 PCDH8 ANXA6 ST14 CCT7 SOD1 MAT2A EIF6 YBX3 A2ML1 HSPA2 LYPLA1 NPM1 B3GALNT1 GPC3 SBSN NT5C COL4A6 FAT4 FAM174A EPS8 ACAT2 PGAM1 EFNA4 NIBAN2 MAL2 HSPD1 VDAC2 CCT3 CLEC11A CBR1 PCDH9 NAALAD2 MXRA5 CDH22 COL3A1 PDZK1 WBP2 AHCY HSP90AB1 MTHFD1 FZD9 SERPINB5 PTGR2 CST4 RAP1B CCT5 PRDX5 AMN NIT2 RNF150 SLC3A1 TMEM59 MYL12B GATM SEMA6D STX3 NPHS2 GDF15 RFNG RAB25 BPIFB1 ALDH1L1 IL1R1 ATP12A KRAS ENTPD6 AQP2 EHD3 B2M CHMP3 TCP1 C11orf52 RHOG FLOT1 ACY3 VDAC1 ADAMDEC1 RAP2B CRISP3 EHD1 CD226 ESAM DDR2 DNER PGLYRP1 CARHSP1 PDCD6IP TPMT GATD1 SMPDL3B KIF12 SDCBP GSTT1 NRXN1 PSPH EGF TUBB4B PSMA3 MAN2A2 GNG12 ARPC2 MYO6 DSG3 ADAM19 CALML3 ADH5 DPP3 S100A10 HK3 REG1B FAM3A ECHS1 SDSL RAP1A PLXNB1 UCHL1 LTBP4 PCK1 MAN1B1 CPAMD8 PTGR1 ABHD14A SPAST CHMP1A SFRP1 EIF4A1 GALNT18 KRT17 LRP2 KRT31 SKP1 CA4 SNF8 RPS21 C8A PCDHA4 ICAM3 GNB2 PTPRS AP1B1 REG1A PDIA4 EPS8L2 LNPEP CXCR2 VSIG4 CEACAM5 HLA-DRA NAPRT EHD4 IGFBP1 ATP6V1F MBTPS1 S100P ATP6V1D MYOC VGF RNASE4 SLC26A4 ATP6V1A HSPA8 PLXNA2 NQO2 TOR1AIP1 CCT2 GNPDA1 XYLT1 KLK13 CR1 LXN ENPP3 HSPA5 MGAT5 VPS37B EEF1A1 ALDOA GPT CAPS GNAQ FABP1 CAPN7 SCIN VPS26A YWHAG CCT4 RPS12 UBE2V2 LAMC2 EMILIN1 ISOC1 CTSD S100A16 C8B VPS4B GSTM1 EML2 IST1 TUBB PPM1A DPYS DECR1 SAT2 FLG CAPN5 ATP6V0A4 ARF4 SEMA7A ARHGDIA BTN2A1 ARRDC1 RAPGEF3 PRKAR2A GHR THBS4 BTD NRP1 AKR1C3 PSMB6 C7 CD44 BROX SPAG9
